Paper: PMC6653499
Source: Rummagene, which extracts columns of genes from supplementary tables. Genes are given as human symbols even where the study used another organism, and not in the table's order.

Column: JCMM-23-5440.nxml--Gene
Caption: Phosphoproteome analysis allowed us to identify and quantify 5958 phophopeptides and **2**  Differentially expressed phosphoproteinsSOX15RPS8DPF2WBP4SLC38A1ADARCASKPLEKHA6BSGSLC3A2TRAM1PLEKHG3NCBP1OVOL2PRKAR2ABRAPHMGCROSBPL8CDC6HSPB1PPIL1NPY1RANLNTHUMPD1STX18MGMTANP32BCDC7EFNB1HTR1APDAP1SQSTM1SEMA4BSPDL1
Genes (34): ADAR, ANLN, ANP32B, BRAP, BSG, CASK, CDC6, CDC7, DPF2, EFNB1, HMGCR, HSPB1, HTR1A, MGMT, NCBP1, NPY1R, OSBPL8, OVOL2, PDAP1, PLEKHA6, PLEKHG3, PPIL1, PRKAR2A, RPS8, SEMA4B, SLC38A1, SLC3A2, SOX15, SPDL1, SQSTM1, STX18, THUMPD1, TRAM1, WBP4

Column: JCMM-23-5440-s005.xlsx-Supplementary_Table_7-Symbol
Caption: peptides obtained from single injections were evaluated to estimate protein amounts per sample (Table **S2**)  Click here for additional data file
Genes (325): ABHD17B, ACOT4, ACSL3, ACTB, ACTG1, ACTR3B, ACTRT3, ADD3, ADNP, AHSP, AIFM1, AKR1C3, ALDOA, ALKBH8, AMFR, ANXA2, APCDD1, APH1B, APOBEC3D, ARID4B, ARK2C, ASB3, ATP5F1D, ATP5MK, AZIN1, BAMBI, BBS9, BCAN, BCOR, BEX3, BIRC2, BLVRB, BPTF, BZW1, C19orf33, CADM1, CAT, CCL26, CCN1, CCNC, CCT6A, CD247, CDK5RAP3, CES1, CFAP298, CHODL, CHP2, CKAP5, CLEC2D, CNN2, CNTFR, COL22A1, COL4A5, COL4A6, COMT, COX7B, CRB3, CRIPTO, CRYBB2, CRYZ, CSDE1, CSRP1, CST6, CTBP1, CTSF, CYP26A1, DAZL, DEF8, DEPDC1B, DHRS4, DHRS4L2, DHX9, DIAPH2, DLK1, DNAJC15, DPEP3, DUSP6, DYRK1A, DYRK2, ECD, ECHDC3, EDNRB, EFNB1, EIF3CL, EIF4G2, EIF5, EIF5A, EP300, EPB41, EPHA4, EZH2, FAF1, FAM110A, FAM124B, FEZ1, FGF19, FLNC, FLRT3, FNTA, FOXL2NB, FYN, G3BP1, GABPA, GADD45GIP1, GAL, GDF15, GDF3, GLI2, GOLGA6B, GOLGA8A, GOLIM4, GPC3, GPHRA, GPM6B, GSDMD, GSTO2, GULP1, HAND1, HES5, HEY2, HHLA2, HIP1, HLA-DMA, HLA-DRB1, HLTF, HNRNPK, HSPD1, HTR7, HYOU1, IGFBP5, IGFLR1, ILF3, IPO7, IRX2, ITGB1, ITLN2, IZUMO2, KLHL23, KLHL4, KRTCAP3, LBR, LHX2, LHX4, LMNB1, LRPAP1, LRRC4B, LRRN3, LYRM4, MAFF, MALL, MAP1B, MAP2K6, MAPK10, MARVELD3, MAT2B, MATR3, MBNL3, MCM7, MCOLN2, MCRS1, MEST, MFHAS1, MIX23, MLKL, MLPH, MN1, MNS1, MOCS2, MPDZ, MSMO1, MT1G, MT1H, MTM1, MYH15, NAMPT, NANOS1, NBPF10, NBPF20, NBPF8, NCKAP1, NET1, NFAT5, NLGN4X, NLRP2, OCIAD2, OCRL, ODAD3, ORM1, OTX2, OVOL2, PAK2, PCDH11X, PDE7A, PDLIM1, PDZD4, PGAM1, PHC2, PHETA2, PIK3C2A, PJA1, PLA2G10, PLD6, PLEKHA1, PLP1, PNRC2, POMZP3, POTEE, POTEM, POU3F1, POU3F2, PPM1A, PPM1B, PPP3R1, PRIM2, PRKDC, PRPF40A, PSD3, PSMC3IP, PSMC4, PTK7, PTPRZ1, PUS7L, QKI, RAB17, RAD21, RAI1, RBM39, RGPD8, RIOK1, RO60, ROCK1, RPL22L1, RUNX1T1, S100A10, S100A6, SCGB3A2, SDCBP, SDK2, SEC14L4, SEMG1, SF3B1, SKP2, SLAIN1, SLC16A3, SLC25A36, SLC38A1, SLC3A2, SLC44A1, SLTM, SMC4, SMIM3, SNAP23, SON, SORD, SOX15, SOX2, SOX3, SPG21, SPRY4, SRSF10, STIM2, STMN2, SYCP1, SYT4, TAGLN, TCEA1, TCEAL8, TCEAL9, TCF4, TCP1, TENM4, TGFBRAP1, THOC2, THOC3, THUMPD3, TMEM125, TMEM74, TNPO1, TP53, TRA2A, TRAPPC2, TRIM24, TRIM6, TRIM71, TSC22D1, TSNAX, TSPAN18, TSPAN3, TSPYL5, TUBB, TUBB6, TXNDC5, TXNIP, TXNRD2, UBE2E1, UCMA, UCP2, UHRF1, UNC5D, USP1, USP10, USP13, USP14, USP44, UTP14A, VAMP8, VOPP1, VSNL1, WLS, XPOT, YBEY, YTHDC1, YWHAZ, ZEB2, ZFP36L2, ZNF12, ZNF177, ZNF248, ZNF280C, ZNF439, ZNF558, ZNF559, ZNF649, ZP3, ZWILCH

Column: JCMM-23-5440-s004.docx-0-Gene
Caption: StepOnePlus™ Real‐time PCR System (Applied Biosystems). A list of primers is provided in Table **S1**  Click here for additional data file
Genes (30): ACTA2, AKR1C3, BMP4, CAT, CYP26A1, DHRS4, DNMT3B, DYRK1A, EFNB1, EP300, EPHA4, GAPDH, GLI2, GSTO2, HAND1, HTR7, MAPK10, MCM7, MESP1, MYSM1, NANOG, PAX6, PLD6, POU5F1, PSMC4, ROCK1, SOX17, SOX2, SOX7, TRIM24
